Gene lists read by software from the paper's tables and supplementary files (Rummagene). Names were converted to human gene symbols, whatever the organism studied; row order is not kept.

Genes (8): UCHL1 PRKN NR4A2 FBXO7 PARK7 SNCA VPS35 GBA1
Column: medsci-08-00007.nxml--Gene_Loci
Caption: several well-known cell-specific genes, related to the functions of astrocytic biology. As mentioned in **Table 1**  Genes associated with Parkinson’s diseasePARK1PARK2PARK3PARK4PARK5PARK 6PARK7PARK 8PARK 9NR4A2VPS35FBXO7GBA

Paper: PMC7151567
